Paper: PMC5598277
Gene lists read by software from the paper's tables and supplementary files (Rummagene). Names were converted to human gene symbols, whatever the organism studied; row order is not kept.

Column: main.nxml--Gene
Caption: whether these 17 human ERGs are also significantly regulated in the present rat study. **Table 6**  List of the significantly expressed human estrogen responsive genes (ERGs) in PBMC of human volunteers reported by van der Velpen et al. [23] and their expression in PBMC genes in the present rat study. LD and HD stands for low and high dose groups while up and down regulated gene expressions are indicated by up and down arrow marksBCL2L1CACYBPEDEM1ERBB2FKBP5FOXP1HSPA1AMYBNME2NRP1PSMD8PTPROSLC25A5SPRED1STAB1STXBP1TIMELESS
Genes (20): ANGPT1 ANXA4 BCL2 CCND2 CDKN1B CEACAM1 HK1 HPCAL1 IL6R ITGA6 MARK2 NCOA1 NDRG2 PAM PHF5A PSMA7 RB1 SCP2 SFRP4 SLC25A4

Column: main.nxml--Genes
Genes (17): BCL2L1 CACYBP EDEM1 ERBB2 FKBP5 FOXP1 HSPA1A MYB NME2 NRP1 PSMD8 PTPRO SLC25A5 SPRED1 STAB1 STXBP1 TIMELESS
